Paper: PMC10219535
Source: Rummagene, which extracts columns of genes from supplementary tables. Genes are given as human symbols even where the study used another organism, and not in the table's order.

Column: jcm-12-03368.nxml--Cytokines_pg_mL
Caption: levels of serum cytokines as inflammatory markers in the study patients. As shown in **Table 2**  Effect of BBG9-1 treatment on serum cytokines level in quiescent CD patients with IBS-D-like symptomsIL-1bIL-2IL-4IL-5IL-6IL-7IL-8IL-10IL-12IL-13IL-17G-CSFGM-CSFIFN-γMCP-1MIP-1bTNF-α
Genes (9): CCL2, IL10, IL13, IL17A, IL2, IL4, IL5, IL6, IL7
